Paper: PMC11700077
Source: Rummagene, which extracts columns of genes from supplementary tables. Genes are given as human symbols even where the study used another organism, and not in the table's order.

Column: 12672_2025_1745_MOESM4_ESM.xlsx-sheet1-ID
Genes (21): ACAA2, ACACB, ACLY, ACSL1, ACSL3, ACSL4, ACSL5, ACSL6, ACSS2, DECR1, ECH1, ECHDC1, ECHDC2, ECHDC3, ECHS1, FASN, HADH, MECR, PC, PECR, SCD

Column: 12672_2025_1745_MOESM5_ESM.xlsx-Sheet1-Gene_ID
Genes (194): ABCA8, ABCE1, ABT1, ADRB2, ALAS1, APOD, ASB7, BEX4, BRCA1, BRCA2, BRI3BP, C14orf132, CCDC134, CCDC51, CCNF, CCNJ, CCT8, CDC25A, CDC7, CDCA2, CENPE, CENPH, CENPK, CGNL1, CHAC2, CHAF1A, CHAF1B, CHMP4C, CKAP2, CLDN5, CTR9, DCLRE1B, DDAH1, DEPDC1B, DHFR, DHX15, DKC1, DLG3, DNAJC11, DNMT1, DNPEP, DONSON, DSCC1, DTL, DUT, EFHD1, ESCO2, EXO1, EXOSC3, EXOSC8, EXOSC9, EYA3, EZH2, FANCD2, FBLN1, FEN1, FEZ1, FNDC5, FOXF2, GART, GEMIN4, GEN1, GINS3, GLOD4, GLS2, GNL3, GNPNAT1, GRPEL1, GSPT2, GTPBP3, GUF1, HELLS, HMGB2, HMMR, HNRNPA1, HNRNPA2B1, HSPA9, INTS2, IQCB1, ITGB3BP, KIF11, KIF15, KIF18A, KIF24, KLF3, LARS2, LDB2, LDOC1, LETM1, LIG1, LIN54, LMNB1, LMNB2, LRRC17, MAGEA3, MAMDC2, MANEAL, MARS2, MCM2, MCM5, MMP12, MMP23B, MND1, MRPL16, MRPL35, MRPL4, MTHFD1, MYCBP, MYOZ3, NAE1, NCAPD3, NCAPG, NFE2L3, NMB, NOB1, NUP205, NUP88, NUSAP1, OXSM, PAICS, PALM, PBK, PCNA, PDE12, PDIK1L, PDK4, PDZD2, PGM2, PI4K2B, PMPCA, POLR1A, POLR3G, POP1, PPID, PPP1R14A, PPP1R3C, PPP1R8, PPP2R1B, PRPS2, PSAT1, PSPC1, PTGER1, PTN, RAD51AP1, RAD54L, RANBP1, RBM28, RBP7, RBPMS2, RCAN2, RFC5, RGS5, RMI1, RRM1, RRM2, SAAL1, SASS6, SCARA3, SCO1, SLBP, SLC11A2, SLC22A17, SLC27A2, SLC7A1, SLCO2A1, SLPI, SMARCC1, SMARCD3, SMC2, SMC4, STIL, SYNGR1, TCEAL3, TCEAL4, TCF7L1, TCOF1, TEX264, TGDS, THUMPD3, TIPIN, TMEM161A, TMEM33, TMPO, UHRF1, VRK1, VRK2, WBP11, WDR76, WFDC1, YBX1, ZNF232, ZNF367, ZNF471, ZSCAN18
